Source: Rummagene, which extracts columns of genes from supplementary tables. Genes are given as human symbols even where the study used another organism, and not in the table's order.

Genes (10): GAPDH, HEATR1, B4GALT4, GORAB, MTMR4, LPGAT1, FAT1, GAB2, TCP11L2, DNAJB4
Column: fphar-16-1646396.nxml-TABLE_1-Gene_name

Paper: PMC12394886
